Paper: PMC12303941
Source: Rummagene, which extracts columns of genes from supplementary tables. Genes are given as human symbols even where the study used another organism, and not in the table's order.

Column: ftox-07-1582891.nxml-TABLE_1-Chain_length
Genes (6): C4A C9 C3 C7 C6 C12orf57
